Paper: PMC11855705
Source: Rummagene, which extracts columns of genes from supplementary tables. Genes are given as human symbols even where the study used another organism, and not in the table's order.

Column: ijms-26-01509.nxml-Table_5-Rank
Genes (9): ADGRG1 ADK ASPH COL1A1 COPG1 EFEMP1 KATNB1 MYH9 RPN1
